Source: Rummagene, which extracts columns of genes from supplementary tables. Genes are given as human symbols even where the study used another organism, and not in the table's order.

Genes (5): CS, EWSR1, FOXP1, MID1, QPCT
Column: main.nxml--D
Caption: fibular head. Wide excision, including peroneal nerve resection, was performed for 2 MFH patients (**Table 1**)  Summary of patient demographics, diagnosis, treatment, complication, oncologic and functional outcomeFSOSCSGCTMFHEWS

Paper: PMC5154704
